Gene lists read by software from the paper's tables and supplementary files (Rummagene). Names were converted to human gene symbols, whatever the organism studied; row order is not kept.

Genes (8): ADAM28 BRD2 DAZL NME5 SYCP1 TSPY1 TSSK6 TUBD1
Column: 1471-230X-7-24.nxml--Symbol
Caption: The gene expression profile was determined for SEG-**1**  Upregulated genes in acid treated SEG-1 cells in GO category: Spermatogenesis (GO:0007283)TSPY1SYCP1ADAM28TUBD1NME5DAZLTSSK6BRD2

Paper: PMC1925102
